Paper: PMC9668988
Gene lists read by software from the paper's tables and supplementary files (Rummagene). Names were converted to human gene symbols, whatever the organism studied; row order is not kept.

Column: 41598_2022_24251_MOESM5_ESM.docx-0-Gene_symbol
Caption: sequencing of each gene obtained from the Japanese black bear and/or the American black bear1**3**  Supplementary Table 3
Genes (12): ATG7, BECN1, CPT1B, CS, FBXO32, MAP1LC3B, MSTN, PPARGC1A, PPARGC1B, RPL26, TRIM63, UCP3
